Gene lists read by software from the paper's tables and supplementary files (Rummagene). Names were converted to human gene symbols, whatever the organism studied; row order is not kept.

Genes (227): FANCB, EZH2, MSH6, FOXO3, AKT1, DNAJC21, RET, SEC23B, CEBPA, RPS19, GRHL2, ALK, ASXL1, ATR, PRSS1, SDHAF2, WAS, SDHD, EXT2, GDNF, BLM, ERCC4, CDKN1C, SAMD9L, CTC1, ERCC1, RPS17, RPL35A, PAX5, POLE2, PTPN11, WT1, CDKN2A, ACD, EXO1, RPS20, PDGFB, RIT1, KLLN, GATA2, FANCL, ERCC2, AIP, GFI1, PMS2, MPL, KRAS, BRIP1, PALB2, FBXW7, USB1, PHOX2B, EXT1, LZTR1, RPS10, NHP2, CTR9, SDHC, WRAP53, PRKN, PDGFRA, MAP2K2, EGFR, RHBDF2, FANCA, ELANE, SMAD4, BAP1, CREBBP, KIT, FANCD2, BRCA1, PPM1D, ESR2, RPL5, EPCAM, FAN1, NOP10, CHEK1, HOXB13, SUFU, DICER1, FANCM, TSC1, CDK4, A2ML1, SRC, ERCC6, NF2, ETV6, NF1, RTEL1, NRAS, POLD3, SDHA, POLD4, ADM, TNFRSF11A, RPS26, KIF1B, RINT1, HAX1, SOS1, MITF, GREM1, POT1, FANCF, PTEN, BRCA2, TMEM127, MEN1, SMAD9, MSH2, POLE4, RAD50, SEMA4A, NSD1, SLX4, TERF2IP, BARD1, RUNX1, MAP2K1, BMPR1A, RPS24, CYLD, PTCH2, MUTYH, MUC5B, XPA, RAD51D, SMARCA4, POU6F2, SAMD9, SBDS, APC, RECQL, ENG, CDKN2B, ERCC5, RNF43, BUB1B, SH2B3, SPRED1, HNF1A, CTNNA1, CDKN2C, PIK3CA, STK11, TSC2, RPS7, MET, CDKN1A, SFTPA2, MLH3, POLE3, CDC73, NBN, PTPRJ, FANCE, AXIN1, SMARCB1, CDKN1B, NPM1, BRAF, MLH1, POLH, SHOC2, RECQL4, RAD51C, REST, XPC, DDX11, WRN, ANKRD26, HABP2, CBL, FANCC, FAS, RAF1, FH, PARN, TP53, DKC1, MSH3, IPMK, TERT, PRF1, NTHL1, ATM, SMARCE1, DDB2, TRIP13, SLC26A3, CHEK2, GPC3, RPL11, G6PC3, PRKAR1A, POLE, PTCH1, SDHB, FANCG, FLCN, VHL, RB1, BUB3, MRE11, TINF2, MDH2, POLD1, POLD2, OGG1, FANCI, GALNT12, BUB1, AXIN2, ARMC5, ERCC3, MAX, DIS3L2, LIG4, PTPN12, SQSTM1, CDH1, SPINK1, SFTPA1, PMS1
Column: 41431_2021_853_MOESM1_ESM.xlsx-S1_-_GENTURIS_GENE_LIST-Supplementary_table_1_SOLVE-RD_GENTURIS_gene_list_n_229
Caption: gene list composed of 229 genes associated with genetic tumor risk syndromes (Supplementary Table **1**)  Supplementary table 1

Paper: PMC8440670
